Paper: PMC7353064
Source: Rummagene, which extracts columns of genes from supplementary tables. Genes are given as human symbols even where the study used another organism, and not in the table's order.

Column: ijms-21-04375-s001.xlsx-Proteome_AT-Gene_Name
Caption: Click here for additional data file
Genes (699): LONP1 CLIC4 AFM GRB2 GLO1 PYCR3 SRI ATP5F1A DEK CD2AP TUBG1 TLN1 TPD52L2 FSCN1 OGN HSPA8 ANXA7 H2BC12 DDX19A CAT NCK2 GPD1 OXCT1 APEX1 SNX9 NUDT16 TTR ALDH3A2 TPT1 HARS1 ENO2 RPS5 ARCN1 LSM7 GATD3 JUP NDUFV2 SELENBP1 TRAPPC13 NONO KRT19 AMBP LDHA PCBP3 AKR1A1 ACTN1 FAHD1 SH3GLB1 TUBA1C CAP1 TOMM40 FLNB LAP3 PPP1CA DYNC1I2 GALM COL1A2 TBCA PDHX LASP1 NAXD C4A WDR1 RAP1B MAPKAPK3 EEF1D UBE2K BPGM PSMB2 DNAJC17 ADK HBA2 SEPHS1 PRMT1 PTBP1 TBL1XR1 CCT5 HMGCS1 IVD SUOX AKR1B1 VIM PTER HDHD2 CYC1 DPF2 ARMC6 B3GLCT GOT2 COL14A1 HOGA1 DDOST ABHD14A AP1B1 SNX6 OAT COMMD5 SYNJ2BP BTF3 FETUB RPS19 DLST MAGOH FHL2 ANXA11 CCT6A UBA1 KRT79 TKT HNRNPAB DNAJB11 PLOD3 AFP PGD HNRNPL UBE2C F3 RPL11 PEF1 FABP1 MDH1 AARSD1 VDAC2 UBE2N SERPINH1 CAPNS1 COPS8 ABHD14B GSTM2 KRT18 LYPLA1 DDAH1 LSM12 GCLM MSN KRT14 FABP4 SRSF1 MPI ARHGDIA GNB2 MAPK14 RPRD1B DNAJC9 NECAP1 SUCLA2 H2AZ2 CTBP1 QPRT SEPTIN5 KRT4 CCDC50 L3HYPDH FAHD2A ALDH9A1 AIFM1 BID SF3A3 SERPINF2 DSP PCMT1 GSTP1 GPD1L UGP2 PCCB PEBP1 ALAD PSMB7 EIF4A3 PKM GAPDH ACTR1B SERPINB5 CNDP2 PAAF1 RBM4 ALB STOML2 H2BC11 GSS PSMD13 FLNC VCP UAP1 ATP5PD PHGDH TUBB4A PDIA3 CAPG HAAO UBFD1 CRK RPLP0 PCBP1 TUFM RHOC SAMM50 CTSB TRA2B PRPS1 LMNB2 ACADL PSMB4 DCPS PAFAH1B2 MAPK1 PNP DCTN2 GPHN RAB5A HNRNPD SERPIND1 SARNP CSN1S1 CDC37 KRT75 ALDH1A1 PLPBP CFL1 FUS MFAP4 MCCC2 SERPINA5 SCRN3 FKBP3 HNRNPA2B1 EEF1G CCT7 EIF4A2 IMPDH2 GALK1 OSTF1 ENO1 KRT7 RCN3 IDH3A POLR2C MYH1 CCT2 EIF3G THEM4 UCHL1 ANKMY2 UQCRC1 IDH2 CASP4 RAB1A SORD GDI2 CA2 ECHDC1 CNBP GNAQ GPX1 PPP1CC HSP90AB1 HMOX2 UNC119B PRDX4 SRRT EIF3I PDHA1 DLD HPX HSPA5 CORO1A RBM17 BLVRB VPS4B NUP50 RPS12 PRPF19 SGSH PRDX2 AKR1D1 ACTR1A SULT1A1 KRT1 EZR PSMC1 PSMA6 TUBA1A EIF4A1 GPX3 NUBP2 NPM1 WARS1 CMPK1 PPID TATDN1 SERPINB1 KRT84 COPS2 PSME1 RCN1 SEPTIN6 KRT16 CNPY3 GNAI2 KRT6A ACTN2 KRT10 GLUD1 DES HPRT1 SUCLG2 PHPT1 TUBB4B GRPEL1 PBLD C3 CNN3 ACTA2 RIDA PRCP GNA11 ARRB1 CCT4 MAP2K1 PPP1CB ACTL6A STIP1 DPH2 TCP1 SFPQ OLFML3 COL6A3 PSMD5 FUOM TALDO1 SERPINC1 MB CRABP2 TUBB3 FTL ACSF2 ORM1 ANXA1 CKM MRPS22 CSNK2B ACAT2 ALDOC PMM2 AIMP2 GDPGP1 BORCS5 PRDX6 ACTA1 ISYNA1 KRT2 RPS3 KRT17 TUBB6 NDUFA10 EIF5 KRT28 SERPINB6 HMGCS2 SOD2 TAGLN2 SPC25 RPSA PGLS LDHB RBP4 RDX PSMB6 UROD CCT3 PA2G4 AMDHD2 RGN RBM45 APOA1 DDAH2 CBX3 TKFC MYH2 CAPZA2 TUBG2 ANP32A FAM151B HNRNPDL EEF1A1 DNPEP CSDE1 HPD PSMD10 AK2 FKBP7 ALDH4A1 APOH LMNA CDC42 COL5A1 YARS1 RPS20 GSN LXN CYGB P4HA1 RAB14 DPYS EMC2 GMPPB TSG101 KRT3 KRT77 ARF3 COL6A1 PSMD8 MRPS27 HNRNPK SERPINA3 BAG5 WBP2 ANP32B CTBP2 NUCLEOLIN RPN1 VPS4A THTPA CLIC1 ACADVL KRT76 MAP2K2 PDAP1 SEPTIN8 LCP1 COQ5 FKBP4 FABP5 POSTN ALDH7A1 HMBS GGH ANXA3 SOD1 EIF3H FKBP10 CRKL BHMT TXNL1 HNRNPA0 AHSA1 HEXB PDXK MYL4 ILF2 SH3GL1 HNRNPH1 MED29 PSMB1 ACTG1 ADSL GSTO1 LAMTOR1 ACTB RUVBL1 U2AF2 ACTR3 PPCS CORO1B CRYL1 DARS1 UMPS TOLLIP CLEC3B SEPTIN11 CBX1 RAN RNF114 NAXE BTF3L4 PCOLCE CLUH PITPNB FKBP14 CBX5 TPP1 ANXA5 FGA HNRNPH3 PDE6D PSMC2 CSTB G6PD NIT2 COTL1 CAPZB THBS1 NDUFS3 PPIA KRT8 KHK SSB OTUD6B SCO1 A2M PSMA2 BUB3 KRT6C KRT25 ANXA2 GNPDA2 HSPA14 KPNA2 HSD17B10 EIF2S2 CDKN1C PSAT1 PHB1 DYNC1LI2 DDX3X DYNC1LI1 APPL2 ANXA6 KPNB1 TPMT TPM1 RUVBL2 PRRC1 FLNA H2AC20 MAT1A QDPR OTC ERP29 TRIM28 KRT15 YWHAZ CPB2 GANAB SPR TGFBR3 HDGFL3 PIR GATM PGM5 TPI1 DPYSL2 RCC1 CKB HADHA ADD3 FGB JCHAIN PGM1 SERPINA1 CMBL EFHD2 KRT12 PELO TWF2 TUBB2B HSPB1 PTGR1 CTSD BLVRA ADH5 CRABP1 HEBP1 PSPC1 ME1 TAGLN SHMT2 THOP1 ATP5F1B PKLR SH3BGRL UQCRFS1 STMN1 PFDN2 FGG PLG AHSG ITIH3 TUBA4A RBM4B PSMB3 LGALS1 CCDC25 UAP1L1 TMPO GSTM3 PRDX3 PAFAH1B3 TXN PDIA6 NRAS SNX5 PYGM DNAJA2 PARK7 GLRX3 ALDOA AIP ECHS1 ADD1 ACTC1 MYL1 MAT2A CAPZA1 MYL11 GAMT ALDH1A3 HEXA AASDHPPT NUP37 PCBP2 TPM2 COPS4 MESD CSTF1 PDLIM1 CYB5R3 ACTN3 HBE1 HMGB1 AKR7A2 LRRC40 REXO2 ALDH2 P4HB ARG1 ENAH GNB1 HACL1 KNG1 ERLIN2 GC MPST YWHAE PSME2 ALDH6A1 ADPRM PKP1 CCDC51 NES NDUFS8 DPYSL3 COL16A1 GLB1 TRIOBP SERPINF1 IDI1 CORO1C STAM DDX39B ALDH1A2 ADIPOQ HBB IDH1 PGM2 PSMD9 AHNAK GALT LMNB1 LUM KRT24 ESD PFN2 ATIC NIF3L1 ARHGDIB PDIA4 BPNT1 PITPNA PSMA1 NCK1 NUDC CBS KRT5 PTGR2 DCN AHCY HSPB6 CSTF2 CRTAP TARDBP CKAP4 GLOD4 HADHB COLGALT1 ISOC1 HSP90AA1 VAT1 GNAI3 WDR89 RBBP7 PRPH ECH1 PGAM1 EIF3M PMVK NANS CFI SERPING1

Column: ijms-21-04375-s001.xlsx-Proteome_AT-Gene_Name_specific_to_adipose_tissue
Caption: Click here for additional data file
Genes (369): RCN3 FTL HPD PIR PGM2 NUDC RPS20 TPM1 RHOC C4A APPL2 TRIOBP GNAQ DNAJB11 GLB1 CFI BLVRB SERPIND1 AHNAK EFHD2 COL14A1 B3GLCT MB ME1 CBS NAXE BTF3 SCO1 TUFM KRT8 RNF114 FAHD1 ADSL CCDC51 UBE2K ACTR1B GPHN ARRB1 UBE2C COL1A2 TLN1 DYNC1LI2 TWF2 TUBG1 HEXA HBB GRPEL1 NUP50 RCC1 SERPING1 TRIM28 PPCS KPNB1 ENAH GLRX3 RBM4 DCN KRT18 LMNB1 C3 PELO PSMD8 SCRN3 A2M CASP4 HMGCS2 OSTF1 YARS1 PRDX3 ALDH6A1 MPST LSM12 GOT2 ACSF2 PSMD10 EIF4A2 ACTR1A HOGA1 CSTB MTAP PSPC1 PFDN2 ILF2 HBE1 QPRT EIF2S2 HAAO SERPINF2 CSNK2B OXCT1 STMN1 AK2 GPX3 AKR1D1 RAB5A PSMB7 DDOST LAP3 RBBP7 TRAPPC13 CCDC50 DPH2 MAPK1 ADIPOQ HMGCS1 MAP2K2 FLNA CD2AP KPNA2 TSG101 DCTN3 PDIA6 H2AZ2 LAMTOR1 BLVRA TUBB6 SGSH SF3A3 DNAJC17 PMM2 FABP1 DARS1 RPN1 ARF3 ABHD14A LCP1 YWHAZ ACTL6A GNAI3 PCBP3 AIFM1 PRMT1 CSTF2 LONP1 RBM17 DPYS FKBP10 CYB5R3 GATD3 FAM151B KHK FKBP4 GGH ESD PDHX ANP32A CORO1A ORM1 ADK PDIA4 COLGALT1 SRRT ARMC6 ANXA6 ACTN3 GANAB PRPS1 PGLS UMPS PTER PSMD5 THTPA HSP90AA1 CTBP2 MAT1A GMPPB GSTP1 GALT ARHGDIB OAT CNDP2 LRRC40 ALDH3A2 CAT EIF3H FUS TKT TUBB4A SERPINB5 PSMB1 SOD2 AMDHD2 ADH5 ALDH1A1 PMVK GSTO1 SULT1A1 PLOD3 SELENBP1 FKBP14 ALDOC HDGFL3 GNA11 DYNC1I2 POLR2C DDX3X CDC37 RAB14 P4HB TAGLN NECAP1 BID NIT2 ERP29 MFAP4 NDUFS3 HNRNPA2B1 AKR7A2 EIF4A3 HEBP1 DCTN2 TUBB3 RIDA NIF3L1 SNX9 ADD3 PPIA MAPK14 PRPH DNPEP EIF3M CDC42 ARG1 PBLD VPS4B NUCLEOLIN MAPKAPK3 RPS3 CYC1 EEF1G MED29 HADHB SFPQ ECHDC1 SUOX PSMC2 COMMD5 LSM7 PTGR1 CSDE1 FUOM GATM SPC25 CNBP SERPINH1 STAM EEF1D NDUFV2 RCN1 FGG ATP5PD PCMT1 UAP1L1 CCT4 ATP5F1B GNPDA2 SSB HSP90AB1 SERPINA5 EIF4A1 NPM1 SORD HMBS PGM5 RUVBL1 ACADL PYGM TAGLN2 PCOLCE CAPNS1 UBA1 RAB1A CRABP2 FLNB HEXB RPS5 ISOC1 BPGM PHB1 CFL1 RPL11 SH3GL1 CRTAP HNRNPL MPI AFM BHMT SPR CLUH COL16A1 VIM GALM HMOX2 ACADVL COL6A3 FETUB TPMT HADHA NANS PSAT1 PLG FKBP3 ALDH4A1 COTL1 PSMA2 GNAI2 DPF2 FHL2 SERPINB6 NAXD RDX RAN DNAJC9 THOP1 GPD1L TUBG2 FABP4 KRT12 UQCRFS1 AIMP2 TGFBR3 TUBA1C GPD1 BTF3L4 PRPF19 TXNL1 AP1B1 ANKMY2 APEX1 GPX1 PKP1 SERPINC1 KRT84 HACL1 DEK ALDH1A2 WDR89 CAP1 TMPO ADD1 SERPINA3 PAAF1 HPRT1 MRPS22 MSN SAMM50 TOMM40 HDHD2 NDUFS8 JCHAIN PRCP HNRNPA0 CPB2 AIP DDX19A PSMD13 MCCC2 MRPS27 CYGB PEF1 OTC PCCB ITIH3 ACTN1 EMC2 PDLIM1 SUCLG2 CKAP4 GC

Column: ijms-21-04375-s001.xlsx-Proteome_Muscle-Gene_Name
Caption: Click here for additional data file
Genes (486): ALB PHGDH PPP1CC PRDX2 KRT73 SERPINB1 CBX1 CASQ1 TPT1 KRT6C LASP1 IMPDH2 CCT2 ACAT2 SRSF1 PKLR GOLPH3 PRDX4 DDAH1 PPP1CA SNX6 KCTD12 GRB2 MDH1 TPP1 CA2 SRL FSCN1 TBCA HARS1 DLD SEPTIN4 ACADM SEPTIN9 EZR LDHB ATIC HSPB1 FADD MYH13 KRT80 ACTN2 ANXA4 FABP5 LMNB2 VBP1 NME7 HTRA2 NDUFA10 GOPC PCBP1 FAH GCLM ALDH9A1 RAP1B KRT10 CCT8 PARK7 WARS1 PGK1 LMNA SRSF2 KRT24 PSMB6 NDE1 SNX5 MESD RABGGTA COL4A2 JUP TOLLIP PSME1 KRT75 STOML2 HNRNPAB HSPB6 HOMER2 ARHGDIA OTUD6B PTGR2 ANXA2 TNNT1 IDH3A HSD17B10 TNNI1 KRT19 GSN DDX39B NCK1 SARNP MYL4 UROD TUBB2B TALDO1 TRA2B PDP1 P4HA2 PMPCA COPS4 CNN3 SRA1 IDI1 ACTG2 DLST PAFAH1B3 SERPINF1 CORO6 EIF4B TRIM36 PDHA1 BCKDHA LUM RAVER1 G3BP1 KRT5 PKM ANXA3 EIF3G FKBP7 EIF4H CCT6B DSP ENO1 HIF1AN CLIC4 EIF5A NES SMTNL2 HSPB2 CA3 ECH1 CMPK1 CCDC25 AS3MT HMGB1 CKM SRR DSG1 ERLIN2 G3BP2 PAK2 CAP2 TPI1 SRSF7 FBXO4 PCBP2 HPX F3 AFP CTSB NCK2 CCT7 BPNT1 SERPINB8 NUDT3 BIN1 ACTA1 WDR1 HSPA8 RUVBL2 PDXK ANP32B MYOZ2 PPP2CA EIF3I THEM4 PDLIM3 THBS1 PSMC6 PACSIN3 UBA52 SERPINA1 UQCRC1 MYH3 CPNE1 FABP3 STUB1 TXNRD1 CRYL1 KRT28 RPLP0 RPIA PPME1 SHMT2 GLOD4 FBLIM1 TXN CTBP1 RPS12 NUBP2 WDR12 KRT7 CAVIN3 ANXA5 GLRX5 ABRACL AHSG CAVIN4 PDE6D AHCY PSME2 SRI EEF2 H2BC3 HSPB8 AMBP STAC3 NUDCD2 NONO MAP2K1 COPS3 PTBP1 PFN2 PSMB3 HNRNPDL PSMB2 CDKN1C APOH CAPZA1 ABHD14B SYNJ2BP MYL11 TMOD2 ANGEL2 CSN1S1 CASQ2 DDAH2 COPS2 TTR PYCR3 CORO1B FGB UBE2N TARDBP HSPD1 ENO3 CRK MYBPH TTN VAT1 KRT17 KRT14 KRT76 HNRNPD RAP2C KRT2 VPS36 WBP2 UNC119B KRT15 NRAS SEPTIN6 GSTM1 CKB TUBA1A RBM4B AHSA1 RABL3 SH3GLB2 PGM1 SUCLA2 UBFD1 PHPT1 VDAC2 TUBB4B SUGT1 BAG5 AK1 CTSD QDPR LAMA2 COPS8 PSMA7 PPID PSMA6 DPT CCT3 ARCN1 GDI2 PAICS L3HYPDH COL6A1 PRXL2B NUP37 CORO1C GCAT VPS4A PRDX6 LDHA HIBCH CLEC3B MAT2A ITGB1BP2 LSM1 AARSD1 PITPNA MYH2 PDIA3 H2BC12 GMPR IVD ECHS1 C1QTNF3 GLYCTK PGAM1 OGN GFUS IDH1 GNB2 G6PD PITPNB PLSCR3 CNPY3 UAP1 KRT4 YWHAE FGA SEPHS1 GNB4 CBX5 UFD1 REXO2 GAPDH OLFML3 RPSA BAG3 H2AC20 TCAP GSTM2 AASDHPPT TKFC HSPA5 PRRC1 U2AF2 ACTC1 CRKL ANXA11 RGN GLO1 PLPBP RBP4 KLC1 NUDT16 KRT1 SRSF6 FHL1 ALDH2 UCHL1 EEF1A1 ANXA1 MYL6B HNRNPK ALDH7A1 MYH8 GNB1 SYNE1 KRT79 CLIC1 KNG1 PGD PFN1 ISYNA1 KRT6A PSMB4 LYPLA1 GAMT HAGH ENO2 LTF ALAD FAHD2A LXN CAPZB MAP2K6 PSMD7 GLUD1 SPRYD7 GSTM3 PSMC1 PEPD NUP54 ACTA2 APOA1 DPYSL3 MKRN1 ANKRD2 ATP5PO IDH2 MYL1 RPRD1B CRABP1 ACTR3 PUF60 POSTN CAPG TBCE ALDOA FLNC PA2G4 CCT5 DYNC1LI1 MYL6 MYH1 LDB3 KRT25 SH3GLB1 CAPZA2 MVD CCT6A STIP1 COQ5 MTHFD1 TBL1XR1 ALDH1A3 TPD52L2 DNAJA2 GSS VCP RPS19 DES GIPC1 HSPA14 CBX3 PSMD9 CSTF1 PAFAH1B2 KRT16 SOD1 TUBA4A GDPGP1 ADPRM EIF1 ATP5F1A PNP TATDN1 SRSF10 RBM45 BUB3 MAGOH ATP6V1B2 FHL3 PEBP1 PDAP1 CDV3 UGP2 HBA2 KRT3 ANXA7 AKR1B1 LGALS1 PDCD6IP PSMA1 COPS6 GALK1 TPM2 TCP1 PPP1CB NUDT15 ACTG1 HNRNPC SH3BGRL ACTB BORCS5 AKR1A1 RBFOX2 P4HA1 TNNT2 HNRNPH3 CMBL UBE2Z GATD1 KRT78 H2BC11 P4HA3 DPYSL2 TNNT3 METAP1 KRT77 POLR1D PDHB COL5A1 DHRS11 GMPPA EIF5 DCPS HNRNPH1

Column: ijms-21-04375-s001.xlsx-Proteome_Muscle-Gene_Name_specific_to_muscle
Caption: Click here for additional data file
Genes (157): TNNT3 UBE2Z GSTM1 PAK2 FHL3 P4HA3 MYL6B PDHB GATD1 TMOD2 KLC1 CAVIN4 NUDT15 CAP2 TNNI1 ITGB1BP2 SRSF6 EIF5A MAP2K6 EIF4B H2BC3 WDR12 PEPD SUGT1 NUDCD2 KRT80 DSG1 SRSF10 GIPC1 TNNT2 FBLIM1 PMPCA EEF2 GNB4 GMPPA RABGGTA HSPD1 RAP2C PSMC6 MYOZ2 LTF CDV3 PGK1 ANGEL2 HSPB8 DPT GLYCTK ATP6V1B2 MTHFD1 UFD1 CASQ2 GFUS ANKRD2 CPNE1 NUDT3 SYNE1 SH3GLB2 POLR1D MKRN1 C1QTNF3 LDB3 TBCE SPRYD7 SRA1 AK1 PLSCR3 CORO6 ENO3 FBXO4 CA3 PRXL2B GOLPH3 HAGH SERPINB8 RABL3 TRIM36 GLRX5 TTN PFN1 GCAT MYBPH ACADM P4HA2 NUP54 KRT78 STAC3 PUF60 TXNRD1 MYH13 SRSF7 SEPTIN4 LSM1 TCAP FADD DHRS11 UBA52 FAH MYH3 COPS6 MYH8 SRSF2 PPP2CA RBFOX2 CCT6B HSPB2 NME7 BIN1 FABP3 RAVER1 PACSIN3 VBP1 GMPR MVD COPS3 AS3MT PPME1 MYL6 EIF1 LAMA2 HNRNPC ATP5PO CCT8 PSMA7 ACTG2 KRT73 STUB1 PSMD7 PAICS BCKDHA KCTD12 FHL1 SRL VPS36 SEPTIN9 PDLIM3 CAVIN3 G3BP1 CASQ1 ANXA4 HIBCH TNNT1 METAP1 HTRA2 HOMER2 G3BP2 BAG3 NDE1 GOPC ABRACL RPIA COL4A2 SMTNL2 PDP1 SRR PDCD6IP HIF1AN EIF4H

Column: ijms-21-04375.nxml--Adipose_Tissue
Caption: and the AT, respectively, with 8 of these proteins being secreted by both tissues (**Table 2**)  Proteins potentially secreted by bovine fetal AT, muscle, or both tissues and by pathways that do not involve a signal peptide. The predictions were performed using the TargetP algorithm and were confirmed by the subcellular location provided by Uniprot and at least one GO term related to the secretion, as allowed by the ProteINSIDE webserviceANXA1ANXA2ANXA4ANXA7PARK7SNX5TPT1VCP
Genes (11): RAB14 STAM CYB5A EMC2 APPL2 TKT ANP32A HNRNPA2B1 LAMTOR1 ARRB1 CKAP4

Column: ijms-21-04375.nxml--Muscle_Tissue
Genes (9): LTF P4HA2 P4HA3 LAMA2 SRL C1QTNF3 CASQ1 DPT DSG1

Column: ijms-21-04375.nxml--Adipose_and_Muscle_Tissues
Genes (8): ANXA4 PARK7 VCP ANXA1 TPT1 SNX5 ANXA7 ANXA2
